Gene lists read by software from the paper's tables and supplementary files (Rummagene). Names were converted to human gene symbols, whatever the organism studied; row order is not kept.

Genes (10): CLDN3, CLDN4, CP, EPCAM, HMGA1, KRT7, KRT8, PRSS8, ST14, TACSTD2
Column: 12672_2025_4041_MOESM1_ESM.docx-0-Gene_symbol

Genes (131): ACP2, ADD1, ADGRG1, ADH5, AGRN, AIMP2, ALDH1A1, ANGPTL2, ANXA3, ANXA6, AQP5, ARF6, ARHGDIB, ARPC1B, ASMTL, BAG2, CAPG, CAV1, CD2AP, CD47, CD99, CDH1, CDK1, CDK5, CFL1, CLDN3, CLDN4, CLDN5, CLIC1, CP, CSE1L, CTSD, CXADR, CYB5R3, DDR1, DIAPH1, DOCK1, DPYSL2, DSG2, DSP, EIF4B, EPB41L2, EPB41L3, EPCAM, EPHA1, FCGRT, FEN1, FERMT2, FLNA, FLNC, GALE, GIPC1, GNA11, GNAI1, GSN, HDGF, HMBS, HMGA1, HNRNPDL, HPRT1, HTRA1, ICAM1, IDH2, IGF2BP3, IL1RAP, KIF23, KPNA2, KRT18, KRT19, KRT7, KRT8, LAD1, LAMA5, LAMB2, LLGL2, LMNB1, LRP1, LSR, LYN, LYPLA1, MAT2A, MCM2, MCM4, MEST, MPST, MST1R, NAMPT, NCAPD2, NRAS, OCLN, PALM, PARVA, PCNA, PDIA4, PGK1, PKP3, PLS1, PLS3, PNP, PPL, PPP1CA, PRKCI, PRSS8, PSMA5, PSMA6, PSMB2, PSMB3, PTPRF, RPN1, RPS6KA1, SCRIB, SERINC1, SFN, SLC7A5, SMC4, SMPDL3B, SPP1, SPTBN2, ST14, STX2, SYNGR2, TACSTD2, TES, TPI1, TPM2, TRIP13, TSPAN4, TWF1, VAT1, VIM, YWHAZ
Column: 12672_2025_4041_MOESM3_ESM.xlsx-Sheet1-Gene_Symbol

Paper: PMC12775207
